Source: Rummagene, which extracts columns of genes from supplementary tables. Genes are given as human symbols even where the study used another organism, and not in the table's order.

Genes (5): C4A, C6, C2, C3, C5
Column: main.nxml--Criteria_label; main.nxml--Criterion
Caption: to the obtained PSO optima local solutions. Suggested starting point coordinates are listed in **Table 8**  List of experimental specimens and the corresponding simulation approximated coordinatesSP1SP2SP3SP4SP5SP6

Genes (6): SP4, SP6, SP5, SP1, SP2, SP3
Column: main.nxml--Starting_point_label

Paper: PMC9668529
